Paper: PMC10543725
Source: Rummagene, which extracts columns of genes from supplementary tables. Genes are given as human symbols even where the study used another organism, and not in the table's order.

Column: jciinsight-8-166386-s140.xlsx-Supp_Table_2_Human-Unnamed_1
Caption: Supplemental tables 1-7
Genes (61): ABCC8 APOC3 ARFGEF3 ARX ATP5F1E BTBD17 CALB2 CD99 CDH18 CHGA CHGB CLU COX17 COXFA4L3 CPE CTSB DEPP1 DSP ERO1B ETV1 F10 FKBP2 FXYD2 GAST GCG GHRL GNAS H2AJ HEPACAM2 HIGD1A IFI27L2 IGFBP3 INS ISL1 KCNK16 KCTD12 LY6H MAFB NEUROD1 NICOL1 PAX6 PCSK1N PDK4 PEG10 PEMT PPP1R1A PPY PTPRN PYY RGS4 SCG5 SCGN SEC11C SEZ6L STMN2 TENT5A TMED8 TMEM190 TMOD1 TSPAN1 TTR
